Paper: PMC8330894
Source: Rummagene, which extracts columns of genes from supplementary tables. Genes are given as human symbols even where the study used another organism, and not in the table's order.

Column: si_table1_ddab140.xlsx-macula_vs_fovea-gene_name
Caption: region, we performed differential expression analysis between each region pair (fovea-parafovea, fovea-macula and parafovea-macula; **Supplementary Material, Table S1**)  Click here for additional data file
Genes (1379): BAAT RHOU TMEM61 FCER1G TMEM163 TMEM74B CNMD ADCY3 C1QTNF1 GJD2 VWA5B2 PTPRZ1 NPVF PODXL CYP2S1 SYDE1 NRL PTPRC ARHGAP31 DNAH2 CHST8 RAB3B KLF8 RBFOX3 SLIT2 TENT5A TCIM IRF7 CLDN7 TLE6 CTSC GYPC S100A9 TFCP2L1 MRGPRE MTA2 ERN1 A2M ASPA MAL NEFL CDH11 ALOX5AP CDKN2B BIRC7 GABRR3 GBP2 CCDC13 TRDN H2AC6 DRC11 PTPRK NEUROD4 PTPRU ABCC3 SGCG CAVIN1 MNDA PDK4 PPP1R3B NEK8 GABRA3 GRIN1 GALNT14 OLR1 PDE8A C1orf141 MAPKBP1 SLCO1C1 TXK SYNE4 MEI1 SPAG6 ST3GAL1 LGI3 OSBP2 NRGN COL4A6 TMEM196 IFI44 GLI3 PLTP SERPINA1 DCLK3 ECE2 LAMB3 NPNT RBP3 CA2 CHST15 SPHK1 CDH13 CDCA2 STRC ACSM4 TM6SF1 RSPH14 SEMA3F KCNMB4 PTPN5 OAS1 CLDN11 CAMKK1 NUDT8 SOX8 NR4A2 CLEC2L ZNF726 SLC16A3 POU3F3 NCMAP ISLR2 STAT6 PMEPA1 CEMIP2 SELL GRIN3A EFS CNGB1 INPP5J AHNAK2 FGFBP3 ALPL SPP1 PADI2 SRL MT1A PIF1 FGF10 EMCN ATOH8 HRC PCP2 MADCAM1 SACK1F P2RY1 NMI ADRA2A COL1A1 PLEKHF2 RGCC PLSCR1 PYGB SEMA3A EPHA5 FCGR1A PLIN4 SERPINI1 SMIM24 SLC32A1 LUM ANKRD18B RGS10 SLC25A1 PRLR TLR3 NPFFR1 SYT6 CPXM2 PIK3CD G6PC2 IFI16 C1orf226 PDLIM3 CA8 BMPR1B GDPD2 PCDH11X NFKBIZ ZIC1 GBP1 FXYD2 TNFRSF19 MYO3A RANBP3L IGFL4 COL9A1 FGD3 TFAP2A RPRM MDFIC PRSS35 EPB41L1 TMEM138 KDF1 SYT17 ADAMTS1 SLAIN1 HAMP PNMT NELL1 HIPK4 VGF NFATC1 CACNA1I ARHGAP26 CARS1 CEP112 PLAGL1 ABO NDST3 MYCT1 PBXIP1 SYDE2 TPRX1 SPARC DCHS2 SORBS3 PLCD4 SLC6A17 CLMB BNC2 IL17RB EBF2 SCRT1 CAMK1G AANAT CDKN1A MYO15A SCIN SLC44A5 SPHKAP SERPINE3 KISS1R SFRP5 DAO B3GAT2 TGFB2 TSPAN8 STUM CDC42EP2 DYSF PNMA6A CKMT1B BGN SERPING1 TLCD2 GATM ZNF432 OPN4 SGMS1 PDE7B CSDC2 PRELP CROCC ITGAV CA3 ZNF560 AIRE CABP5 GAD1 H2AC8 SAMD11 LRRC14B LMCD1 OTOGL GBGT1 AGTR1 SLC1A5 SLC26A2 MVP GCNT2 LHX9 SGIP1 ADGRG2 PAWR FAM124A RBPMS2 HSD11B1 HMX1 CTBS KCTD17 C1QC PCDH17 GSDME ADAMTS4 KCNQ5 MICAL2 RAB17 CST8 EPAS1 B3GNT4 CRISPLD1 TMEM215 TH TF ZNF676 CHAC2 COXFA4L2 ADAMTSL3 NLGN1 APOLD1 ATF5 KCNJ13 EXOC6 FRMD6 RRP1B ACTC1 MMP14 IRAG1 KCNJ14 TMEM100 INF2 LRTM1 GLRA3 RGS16 NID1 CRYM B4GALNT1 COL23A1 SLCO2B1 COL7A1 NXN PKDCC ZIC3 LDLRAD3 FZD6 DIRAS3 GRM5 GSN OXTR CDC42EP1 MGST1 CYB561 P2RX2 NTSR1 PDCD4 GLYATL2 PPM1D ADGB PRKCA ABTB3 PDGFD MT1G SLC17A7 CCND1 KNDC1 LRRC32 ABCA12 SLC17A8 PFKFB2 IP6K3 ST6GAL1 SBSPON HOGA1 MLPH ANKRD53 NEDD9 PNP S1PR3 FAM107A SELENBP1 CPLX1 KDM5B PPEF2 KCNK12 TTC39C SPMIP6 IGSF1 SLC35F2 FAM124B TGM2 KCNB1 LHFPL6 ADCYAP1 FLRT3 LY6H GPNMB NEUROD1 RRH ELF1 CBS RHOJ KLHL14 SCN9A APOC1 MAPK4 DUSP4 ATP6V1B1 SERINC5 RASGRP2 SSH3 MNMIP1 PLSCR4 CARMIL2 ANGPT1 S100A11 PAQR8 ALS2CL ALK ARL13B HEPACAM SCN1B KIT FHDC1 GABRR1 KCNA2 LUZP2 RASD1 NR2E1 SOCS3 ATP1A2 RD3L MLC1 GABRB1 CASQ1 SLC7A1 XAF1 SERPINE1 TIGD4 IL17RE FGFR2 IFI44L PRSS56 ROM1 GABRR2 SLC4A3 CA12 MT2A SP100 PLCXD3 GPATCH1 TAC3 ABI3BP MXD1 GMNC DRD4 CCL2 PDGFRA DMD FOXO1 COL2A1 B3GALT2 ID3 SOWAHD CLSPN CCNYL1 BCAT2 NT5E GOLIM4 COL25A1 GREB1L HES6 FGF14 F5 RBP7 NEUROG1 GRIA1 GPR149 RBM20 TMPRSS6 LYZ B3GNT8 PIWIL4 ZFP36 CNTN4 SAMD5 ITGB2 SMTNL2 TRAF5 PROB1 SSX2IP C1QA SCGN RGS1 GLB1L2 PRIMA1 MEIOB TTC39A PLEKHO2 PRX ZIC4 ANXA4 ANO2 SLITRK1 PDE6B LRRN4CL KANK4 PGCKA1 EGR3 GRAMD2A CXCL14 INHBA C4orf50 PRSS27 CYP27B1 COL11A1 PDE5A VTN CREB3L3 FYCO1 GPR157 UCHL1 PLXNC1 APCDD1 OTX2 LAMA5 EMP1 SPINK4 PLCG2 GNAT1 PDPN ADAMTSL1 HERC5 CDH24 HTR1F VSIG4 TMPRSS3 IGSF9 PARD3 C1QL1 SORBS2 ZNF488 IL1R1 PITPNC1 SCN2B PCDHGA7 LARGE2 SLITRK3 H2BC5 LIPG C1QL2 BMP7 BST2 ADAMTS9 PERM1 ISL2 DEFB119 PLCH1 LY6K OLFML2A COL17A1 OMG DPYD RASL10A SLC26A4 CNGA1 INHBB ACBD7 TMEM63C CCDC141 SERPINE2 CMTM5 DISC1 ANKRD29 VRK2 PRDM13 ROR1 ZHX2 GRAMD1C ADRB2 CDC42EP3 CALB1 HTR5A ITGA8 PTER MARCHF11 LAPTM5 PCDHGA4 CSMD1 ATP13A2 SLC2A10 JUNB TMEM220 SHMT2 TRAM1 MOK ISLR TMEM132D GRM6 CHST7 DAW1 MYPN EGLN3 VGLL3 IGSF9B QKI EPHA2 HBB PTH1R SPNS2 RASGRP1 SLC7A2 POC5 MAN1A1 POU2AF1 PLIN2 ZDHHC19 FPR1 SHC3 PMP2 CYP26A1 GLUL NOX4 MT1E CADM1 SYPL2 GFRA1 CFH FOXP2 SYTL4 SPRY1 IRAK3 PTAFR HNMT CFAP210 SLC15A2 GDF11 TGFBR2 CRISPLD2 PIPOX CXCL12 AIM2 C11orf96 PSRC1 MERTK SLC6A11 LYPD6 GPC1 PITPNM3 IGFBP2 KCNE4 SLC17A6 STXBP6 DGKB RENBP TRPM2 SPRY2 C1QB BAALC RP1 PYGO1 TRIB2 LRIT1 ATP1A4 KLK10 FXYD3 GADD45B AIPL1 PALMD BMP8B MYADML2 CDC42EP4 MAL2 KLHDC8A ARC RAMP1 ALCAM SLC40A1 NEFM FABP7 ARHGAP9 S1PR1 TGIF2 C1QL3 RHO NES KCNJ10 TFPI IMPG1 PLAAT1 MYOF PCOLCE2 CCDC177 CARD9 ARHGAP18 SCUBE1 CARTPT RFTN1 TANGO2 ETV4 ADGRG1 WWTR1 RAB37 BCL2L11 SLC39A12 BTBD19 ZCCHC24 COL19A1 RAB41 ATAD3C MMP15 AQP4 MT1X ST6GALNAC2 IL18 CPS1 METTL21C DUSP1 OSMR HAAO DSP ABHD17B QPCT WWC2 CD44 ERBB4 MT1F HSPB7 GFAP LGI4 RP2 POU4F1 POU3F2 SYNE3 THSD4 CYB5R2 LAMA1 TSPAN2 IL33R ESYT1 SERPINF2 IL13RA1 IGFBP3 SEMA3C LRP1B ACP5 SLC5A7 DDO TGFB1 HMOX1 RGL3 LRRC3 RFTN2 PDE10A VEPH1 SPAG4 TNFRSF14 PLPP2 MCL1 PDIA2 IFITM3 KCNE1 CLTCL1 FBXO40 FUT6 ENC1 BLM PKLR TTC39B AEBP1 DMBX1 GPRC5A BTC PLPPR5 RRAD PARM1 FAT1 ROR2 LZTS1 CD4 PKHD1 ST18 CTSV RCSD1 AMMECR1 TCF7 RLBP1 PTP4A3 PPARA SRGN COL9A2 RPH3A KCNQ2 SNTB2 GABRA4 CHRND B4GALT1 HR LGALSL TCF7L1 GPR37L1 NRN1 KCNA5 TMEM144 TMEM266 NMNAT3 EPHA6 TFAP2B MARCHF1 ECHDC3 SULF1 UCP2 DACT1 PLEKHF1 ADGRL4 VWC2 NOTO ENPP2 FOXD4 ETV1 ALDH1A2 POU6F2 SLC4A10 SLC35D1 TJP2 RGS8 ST6GALNAC5 GLDN MEGF6 CLDN5 HBA1 TESC RASL12 NR2E3 SAG TLCD5 FAM53B NGFR KCNA3 WIF1 GABRD DPP4 FHOD1 BDNF FCGBP C3 PYGM APOBEC2 HSF4 H1-2 STON1 OPRK1 RGS4 ENKUR KCNJ2 ENTREP1 LRRC4C LAMP5 PCDHA5 GIPR TNC APOBEC3C SCN4B HLA-DOA MYL5 ARHGDIG RRAS2 BATF2 COL1A2 BRINP3 CCDC181 TMEM237 MRLN OLFML2B GPR179 VSTM2L ESYT3 MFGE8 DGKG FBLN2 NDP AKAIN1 P2RX6 BARD1 KCNE3 EGR1 TFR2 P3H2 DUSP6 PKP1 FXYD5 PAX5 AFAP1L1 MET NR4A3 FGF17 HCLS1 GRM8 CYP26B1 USP38 PLA2G4A ABCC6 MS4A6A RDH12 PCDH11Y CHRM2 SCTR OR6B3 B4GALNT3 LSR NETO1 GPR160 S100A16 FGF13 SOD3 SDK1 C7 PLAAT4 CTSO CRB1 SSTR2 RASL11B AGPAT2 ARSJ OAF IGSF11 TRIM66 CHST9 DSCAML1 NUPR1 VSX2 ELSPBP1 CCDC158 TFPI2 ABCA9 PAX2 ETS1 GIMAP7 SPATA46 HVCN1 OVCH2 DDC ANKRD44 GPM6B L1CAM NTRK2 GABRA2 PLAAT5 DCX TNFRSF1B CD53 MEST F7 GALNT7 IZUMO1 ZPBP GIMAP4 CCDC8 CORO6 CRIM1 LIMS2 PDE6G OTULINL NPY PEX5L ALDH1L1 BCHE FTCD GPX3 VWC2L SPTB CFAP91 FMO2 MCTP2 FUT1 TXNIP RAPGEF5 PNO1 HTR1B GRID2 LRRC38 HDC AOAH PRODH PRPH C1QTNF3 ADGRD1 MT1M ZCCHC12 FAM161A OPN1SW TOB1 CA5B GJA1 F2RL2 KRT40 ZC3HAV1 SDC4 GDF10 TMEM176B NECAB2 ADORA2B SLC67A1 KLF4 TGFB1I1 LOXL4 NEK6 FBXO10 GRAMD2B FILIP1L ARL4D CHDH FBLN5 FUT3 GPR137C ARHGAP25 SLC2A12 ITPRIP KCND2 NXPH2 PGM2 ERMAP RARB SERPINA3 VANGL1 ICOSLG CHAC1 GRK3 GPR37 SULT1C4 GAL3ST3 FGF2 VEGFC FKBP5 PLPP3 C21orf91 SEC14L5 PHOSPHO1 PRDM8 SKAP1 PRUNE2 H2BC21 FOS LANCL3 HTR2A DTX4 ZFP36L2 ZNF253 AMPD2 SLCO5A1 RHPN2 GNG12 BHLHE23 SAMD3 AHRR DEFB1 C1QL4 C4A ECEL1 ACE CYP26C1 RAB13 FBN2 DLC1 ETV5 SLC15A3 HLA-DRA SERPINA5 GPR4 FOLH1 CP TRANK1 LIX1 NPY1R C5AR1 MAP1A CD14 NRTN GPC6 CA9 CEBPD SLC30A1 GNGT1 IGDCC4 IGFBP4 RDH10 TMEM37 CABP4 SLC11A1 PXYLP1 UACA AIF1 TMEM132A COL8A1 PYROXD2 UNC13C PROS1 FUT4 PODNL1 FAM222A ITPKB CDR2 EPN3 LSS SCN5A ARHGAP11B AKR1C3 WDR72 CNKSR3 SLC49A3 ARSI WDR86 CHRNA2 FEZF1 BPIFC NSG2 CSRP2 POGLUT3 ELMO3 TMEM176A CBLN3 ITGA4 ANGPTL1 CNTN2 LRRC36 GREM2 CES3 PLPPR4 TTC22 LYNX1 GSKIP RASSF2 VWA7 TEX9 PGM5 CHRDL1 SLC9C2 GAD2 SUSD3 NLRP14 LMOD3 FAM153A IRX1 CLEC4F MBTPS1 SAMSN1 GABRG1 LPAR6 DDIT4L PRPH2 SAMD9L TAGLN2 NXPH4 MTFR1 FN1 GNB1 RGS9 FES CCN1 EDNRB CXCR4 TPBGL HTR2C FFAR1 KCNH5 OVOL2 TM4SF1 PRKD3 MITF FBXO2 SNTA1 FZD7 YBX3 OPN1MW2 PSD4 GIPC3 ARHGDIB SLC24A1 NMUR1 RBP1 F3 PIK3AP1 ACOT11 CCDC80 LYN ZNF311 SLC1A6 MPZL2 ST14 COL27A1 ST8SIA2 ALDH1L2 SAMD9 CCK LRTM2 SDC3 SLC27A2 C2CD4C ZIC2 SMOC1 SPINT1 SYNPR C1R SEMA3G IL20RA MROH7 MAP3K1 CHI3L1 CD163 LCP2 SH3TC2 KLK7 ANKRD65 CPO SHH GAB3 PRKG2 FIBCD1 MCTP1 RALGPS2 CLIC5 SLC9A1 PAH CYP2J2 EDN3 SVEP1 ITGA1 ITPKA SLC39A5 NRARP SYTL5 HES5 KIFC2 RASD2 MAP4K1 ZMYND19 AMIGO2 HGD REEP6 SHROOM4 CPNE9 EMP2 LRIT2 NXPH1 SNTB1 MAST3 ARRDC3 IGF1 PLXDC2 PRKCG ALDH9A1 GRIN2D PGF MFAP4 PDZRN4 KCNC2 SAXO6 SP4 USP44 LMNB1 FCGR3A CHEK2 COX7A1 TPBG CD207 SEMA4B THSD7B ERG OAS3 GPC3 COL6A1 ANXA1 IRF8 TTYH1 HS2ST1 HOPX TRPM1 SOWAHA FMNL1 BEST1 EPS8 PLAT SLC1A2 STAT4 SCRG1 TTLL6 RNF112 MAP3K5 SOX4 PCDH18 CCDC81 ESRRB FAS BSPH1 VCAM1 SIK1 VAMP1 LCP1 ELF3 MC4R LHFPL5 ARPP21 CDH12 SLC1A3 RGMA ZNF703 RASGRP3 CNTNAP4 CFI NIPAL1 SELENOK CFAP61 PDGFC PCDH8 TTYH2 PDE6A FADS6 TRPV2 SPRY4 DIRAS1 NWD1 LITAF CHRNE ITM2A PRL GPR143 FMOD CCNP NRP1 KREMEN2 PDGFRB PFKFB3 FAM111A PRSS23 IGF2BP2 TFAP2C FCGR2A GPR26 TNFRSF21 MAFF LAIR1 FXYD6 NR4A1 ANKRD18A NMRK2 HSD11B2 FGFR1 CBLN2 NR2F1 PTCHD1 PAK3 DRAXIN FAM110C SECTM1 BTG2 GALNT9 MYO1C USH2A AGT ITGB4 MCUR1 CYP1B1 FJX1 TMEM72 SLC39A2 GNG11 HGF NBEAL2 IL15 ARHGAP42 PTN TBC1D32 GRM3 VAV3 SLC6A1 NDRG2 COL14A1 LDAF1 PLP1 MMP28 GSG1 AIF1L MAGED4 CLUL1 ADAMTS5 LRRTM3 KCTD19 GUCY2F PYCR1 MSI1 INSYN1 GAS2L2 MYO1F SYN3 LYZL4 GCNT4 LRRTM4 TBC1D10A CD74 RNF144B FZD5 CDK2 SMPD2 IFITM2 MICB PANX2 ST8SIA5 ZFP36L1

Column: si_table1_ddab140.xlsx-perifovea_vs_fovea-gene_name
Genes (316): BAALC SERPINE1 SAMD11 EDNRB TNFRSF1B PTER FMOD NPY KCNJ14 BLM CYP26A1 SERPINF2 PDE6G AMIGO2 PDGFD CA8 HSPB7 NGFR CLUL1 KIT CABP5 TNFRSF14 COL14A1 COL27A1 LGI4 LAMP5 CDH13 CNKSR3 FAM153A HERC5 GABRA3 MOXD1 REEP6 SPATA46 COXFA4L2 GRIA1 SH3TC2 HMX1 ANXA1 NXPH4 OAF HCLS1 VCAM1 ADAMTSL4 LRRTM3 PDE6A DNAH2 OLFML2B KCNJ10 GABRA2 IGSF1 ATP1A2 ELSPBP1 RGS1 EPHA2 ITM2A CRIM1 SLCO1C1 PDPN AANAT EMP2 QPCT PAX2 CDCA7L SELL PIK3AP1 RHO MCTP2 ST6GALNAC5 CLCNKB POU3F2 RHOU PLSCR4 CA12 ZIC1 CST8 TMEM196 GCNT2 ALPL CARTPT C1orf226 SLITRK1 ZCCHC12 MMP28 BHLHE23 ROM1 PCP2 LZTS1 PLTP ARHGDIB DAPL1 INHBA CNMD SERINC5 GPC3 DUSP4 DGKG GLDN LRRC32 GNGT1 EMP1 ESRRB NRL PRKCA PDE7B CCDC13 LRFN2 B3GAT2 CCDC80 CHRDL1 MAPKBP1 GDPD2 SLC24A1 C1QL2 SLC39A12 GPR179 PRDM13 RHOJ IGFBP3 GABRA4 CCL2 PDGFRA CXCL14 KCNJ16 TXNIP POU2AF1 ADGRG1 ISL2 ENTREP1 VANGL1 ORM2 RLBP1 LIX1 AIF1L MT1G SEMA3C SPP1 HEXA P2RY1 OPN1MW2 LHFPL6 RGMA G6PC2 PGM2 CFI IFI44L NR2E3 ZIC3 HLA-DRA HDC A2M AGTR1 MT2A CRYM GPR37L1 RDH10 CLIC5 GRAMD2A PGM5 DACT1 TMEM132D FZD7 IZUMO4 HES5 RANBP3L PCDH18 RGCC F5 LUM RFTN1 OVOL2 PNCK GBP2 SAMSN1 NPNT PFKFB3 FLRT3 STXBP6 GFRA1 FEZF1 FAT1 GNAT1 PAPPA2 STRC CNTNAP4 NR4A3 DDC SPHKAP CDCA3 C1QTNF3 PDK4 C1QB ITGB2 APOBEC2 MAP3K5 ARHGEF16 BMP7 COL11A1 DPP4 PLPP3 GALNT7 PDLIM3 PRELP ARHGAP31 PLPP2 VTN GAD2 NT5E TMPRSS3 PAX5 CCND1 RAB13 GMNC NSG2 GPX3 EDN3 IL18 C1orf141 NRP1 KCNH5 GRM3 ADAMTSL1 P2RX2 GJA1 GPR37 RRH FUT3 MLC1 TF C1QL3 SAMD9L ZIC4 PLP1 ROR2 PALMD SAMD5 PKDCC CYP26C1 ZNF488 GUCY2F TGFBR2 OPN4 GAD1 ETV1 BIRC7 TFPI2 CD44 MT1M SAG SLC17A8 LRTM1 MROH7 DDIT4L LUZP2 COL9A1 GRM6 GABRR1 OMG ADAMTS5 ADGRG2 CYP2J2 PLIN4 LRRC3B IGFBP4 APOC1 CNGA1 TRDN TNC SCUBE1 AMPD2 FXYD2 SERPINA3 NCMAP GBP1 BNC2 GABRG1 PDZRN4 NETO1 PRSS35 MAN1A1 CBLN2 C5orf46 MYOF THBS4 ARHGAP42 MT1E FTCD POU3F3 RASSF2 PCDH11X VWC2L DAW1 SSTR2 RASL12 MT1A RAB17 TAC3 SLC6A11 ZCCHC24 ADRA2A LPAR6 KCNA5 S1PR3 SYT17 LIPG SLC1A3 DCHS2 CDC42EP1 COL7A1 SEC14L5 MC4R COL23A1 SNTB1 ZIC2 GFAP IL20RA

Column: si_table1_ddab140.xlsx-macula_vs_perifovea-gene_name
Genes (456): GCNT4 FAM124A CARD9 RHOJ CCK PPP1R14C ANKRD18A HIPK4 OLFML2B SLC5A7 GFAP NOTO SFRP5 PCARE GUCY2D FXYD3 WDR86 OXTR SLCO4A1 PRKD3 KLK7 OVCH2 ARHGAP10 DLC1 NIPAL1 FOXD4 MFGE8 CLEC4F LLGL2 LRIT2 GRTP1 ZIC4 ST6GAL1 STAT4 PIK3CD PLAGL1 NMRK2 LENG8 CDK2 LRRC36 SGSH FKBP5 FOS ST14 MARCHF1 PKLR NT5E GUCY2F FGD3 AMMECR1 SH2D4A SMTN TFPI2 IP6K3 UCP2 DAO NR4A3 AKNA LIX1 CYP2J2 ZNF93 FUT3 SRL SPTBN5 LARGE2 JUNB SHH MBLAC1 CYP27B1 RDH10 CLUL1 FAM161A GPR160 KCNK12 LCP2 COL17A1 RLBP1 CRYAA GPR149 CYP2S1 ZIC3 ARL4D GYPC DOC2B CABP5 VASN TNNT1 VEPH1 LMOD3 USP44 MT1G SPHK1 ARHGAP18 MTA2 LRRC38 ERN1 PNMT SMPD2 CDCA2 ROR2 FAT1 GPR37L1 KLK10 NMUR1 MOK HSD11B2 RFTN1 PLAAT5 F2RL2 FXYD6 KDF1 PRL NR2E3 MERTK CHAC1 GNGT1 PAQR8 PADI2 COL2A1 CTBS GMNC NECAB2 RDH12 SLC39A2 FES CCNP LANCL3 TBC1D10A ABCA7 DYRK3 NXNL1 RHO NXN SH3TC2 PSD4 PDE6B PRLR P2RX2 ISLR2 CABP4 IGDCC4 OLFML2A EGR1 DDC CACNA1F CPNE9 AHNAK2 CROCC DRC11 ADGRG1 MORN5 GOLGA7B HDC DDIT4L KCNE1 CDH10 FBXO40 IGFL4 GNAT1 MLPH ALK ZFP36L1 SAMD11 ZDHHC19 ATAD3C M1AP ZPBP ADAMTS5 DENND2B NEK8 PERM1 KCNC2 TMEM138 NR4A1 LDAF1 GABRG1 AMIGO2 HSPB7 GIPC3 PYGM PDZD2 EPHA2 RGS9 PMEPA1 RBFOX3 GRK3 MMP15 MT1F YBX3 FAM107A BTC MYO7A KCNN1 PPP1R13L MCTP1 SMTNL2 DCHS2 WDR72 SAG NRN1 POU2AF1 COL25A1 TAS2R14 SYNE3 OVOL2 RBP1 BTG2 KCNB1 TLCD2 SLC24A1 LZTS1 FZD7 OSBP2 ITGA4 PARP10 SPP1 PRKG2 PLPP2 SOX8 VASH1 CASQ1 FGF10 PTER HTR1F ELSPBP1 PMP2 CCL2 CYP26B1 AHRR MSI1 SYDE1 BMP8B CDC42EP1 INHBA MT2A OAS1 CNN2 LAMA1 PPP1R3B ST6GALNAC5 TMEM237 PLA2G4A ARL13B ESRRB CA8 RBPMS2 LRRC3 CRB1 GIPR CRISPLD2 IZUMO1 KIFC3 EBF2 DRD4 PTH1R FUT6 ADORA2B TPBG USH2A TLCD5 RBP3 GPR143 SERPINE2 TMEM196 ZFP36L2 MBTPS1 C1QL3 TNFRSF19 PKDCC BAAT SORBS2 TJP2 ANXA4 LMCD1 LSR F2RL1 ZIC1 CNGA1 BNC2 SLC39A5 SYN3 NRL TMEM108 CAMK1G NPVF IQANK1 MMP28 CBLN3 PRSS35 IGSF9 CDKN1A MYL5 TTC39C CLDN7 CDR2 F7 PRKCA CDHR1 CYB5R2 TGIF2 RRH MT1M DEFB119 SVEP1 FXYD2 SCN5A TMEM163 MAP4K1 MEGF6 SEMA7A EXOC6 PRKCG TRPV2 CLSPN PIK3AP1 NEFL BLM LUM TSPAN8 SMIM24 IMPG1 KCNJ14 PAQR4 IL18 DISC1 MRGPRE HGD IL17RE LCP1 S100A16 CHI3L1 MICAL2 HTR1B MCTP2 SPINT1 CCDC33 PRPH PSRC1 C5AR1 MITF CITED1 TAC3 FADS6 ATOH8 AIPL1 LRP2 TF GSN PKHD1 JAG1 ELF3 GRAMD2B VWC2 RASL12 USP2 RNF122 AKAIN1 ST6GALNAC2 ESPN B3GNT8 IRF7 PLP1 TTC39A MTFR1 CBS CDKN2B WHRN FAM124B ARHGAP42 PHYHD1 SDC4 PFKFB2 ADCY3 SDC3 BEST1 POU4F1 CCN1 SPINK4 PDE6G RGMA SECTM1 AFAP1L1 PLEKHF2 TMEM220 CTSV SLC40A1 SAMD3 ECEL1 B4GALT1 KCTD17 CFAP65 CRIM1 MISP HES2 ZMYND19 CFAP161 CP HSD11B1 ANO2 C5orf46 CD207 ROM1 ID3 SCUBE3 FAM110C SLC26A2 LITAF MT1E DMD PCDHA8 ADRB2 SEMA4B NEUROD1 VCAM1 PDLIM3 NEFM PTPRU EGLN3 RASSF2 TCF7 ENTREP1 PPARA RASGRP3 GLB1L2 DNAH2 SYTL5 PCP2 OPN1SW VIPR1 PDE6A MC4R CRB2 TNFRSF21 KCNJ13 SAXO5 ROR1 DSP IRAG1 FYCO1 SYDE2 CPS1 ENPP2 STON1 C1QTNF1 ALPL SLC35F2 PRCD PNMA6A REEP6 SLC6A17 NGFR ZFP36 RIT2 GDF10 NEURL1 KANK4

Column: si_table3_ddab140.xlsx-cross_dataset-Unnamed_0
Caption: we used the systematic gene ontology database (SysGO) to highlight region-specific transcription factors [(25); **Supplementary Material, Table S3**]  Click here for additional data file
Genes (1790): SOX15 ZGRF1 RFXANK ZNF75D ZNF428 BRWD3 AHDC1 DBP ZCCHC2 TRIM66 ZNF320 RUNX1 TRERF1 MLIP ONECUT1 IKZF1 TBXT LIN54 LMX1A ZSWIM7 ONECUT3 ZNF85 ZNF541 PKNOX2 FEZF2 DUX4 TOX ZFY ZNF649 PHF1 SMAD3 TBX10 MBD5 ASXL2 ZNF224 ZIC4 RBL2 ZNF529 ZNF808 PRDM12 ZXDA ZNF391 ZNF430 ZNF660 TSHZ2 ZNF786 HOXA2 ZNF829 ZNF664 ZNF436 ZNF408 CSRNP1 GTF3A ZNF84 UNCX FLI1 USF2 PRDM1 ANHX ZNF268 ERF VSX1 ASCL4 HOXA4 RFX4 ELF3 ZDHHC16 DLX3 ZNF474 NKX2-6 ZNF8 PRDM16 DEPDC1 ZNF684 RCAN2 ZNF415 ZDHHC17 ASXL3 ZNF112 JRK ZC3H14 GATA3 SOX9 PBX4 ZNF787 PHF2 CC2D1B TFAP2B ZMYM4 DLX6 ZNF99 ZNF23 RELA PHF21A ZC3H3 ZNF689 PHF13 GATA6 POU2AF1 EBF1 ZNF780A ZNF883 ZNF75A ZNF473 ZNF319 CREB3L4 GRHL1 MEF2B ZNF70 ZNF618 YAP1 ZNF773 GRHL2 ZNF284 CTBP2 LRRFIP2 BATF3 CDX4 ZBED5 ZNF749 FOSB ZDHHC15 LHX3 LMX1B PKNOX1 THAP3 TLX3 ZSWIM4 ZNF7 BZW2 FOXD4L1 ZNF622 ZSCAN5A NKRF HOXD10 MSC ZNF300 ZNF671 DPF2 KLF11 TTF2 FOXA3 ZNRF1 ASCL2 CSRNP3 LCORL ZNRF2 TSC22D2 ATF4 ZNF440 TGIF2LX JRKL CEBPA KLF7 ZNF662 ZNF441 ZNF184 ZBTB42 PRDM7 GSC2 KLF14 ZNF395 CREG1 FOXC1 ZNF677 NFKBIB AHCTF1 ZPR1 RREB1 SCAND1 ZNF573 POU2F2 GCM1 ZBTB5 ZNF296 CREG2 RIPPLY2 FOXP1 FOXB2 NKX6-1 ZNF695 ZNF581 FOXR2 ZNF18 ZNF652 CGGBP1 ZCCHC12 LMO4 SNAI2 ZFP14 BHLHE22 ZNF665 SCAI ETV2 ZFYVE27 ZNF500 ZNF362 ZNF180 TEAD2 ZNF467 PHF5A ZNF416 GTF2E2 SMAD9 ZIC5 ZDHHC13 ZNF592 TAL2 ZNF141 ZNF30 LIN52 FOXR1 ZNF778 FOSL1 TFAP2E SRFBP1 ZNF462 YAF2 DMTF1 FOSL2 ZNF560 ZNF546 ZFPM1 ZUP1 ZNF41 ZMYND12 ZIM2 ZNF423 ZNF260 NFKBID MAEL JAZF1 ZNF658 FOXH1 CBLL2 CEBPB CXXC5 ZNF627 ZNF654 ZNF852 ZC3H18 SERTAD4 SCRT1 AFF2 ZNF793 ZBTB24 MACC1 SLC2A4RG PBX2 FOXI2 ZCCHC10 LEMD3 MYOCD BARHL2 ZNF93 NHLH2 ZNF630 ZNF728 ZNF2 SERTAD2 ZNF771 RNF10 ZNF835 ELF4 ZFP1 ZNRF3 MXD1 ZNF10 SOX14 ZNF189 MITF ZBTB7A SMAD5 ATF5 GATA2 HOXC5 ZNF699 ZNF790 ZFAT ZNF865 MN1 IKBKE ZNF600 OLIG2 MYF6 SP1 ZNF143 ZNF841 IRX6 MSX1 ZZEF1 ZNF420 HMX2 ZNF595 ZNF215 FOXD4L6 KLF17 TSHZ1 ID1 GABPB2 ZNF732 ZNF433 HNF1A SMAD1 EN1 GATA1 ZNF606 ZNF585B SSX2IP HEY1 ZNF784 NKX6-3 ZCCHC13 ICE2 TLX2 MKX GLIS2 KRABD5 ZNF891 ZNF735 SP100 BCLAF1 MNT ZKSCAN5 ZNF274 GTF2H1 ZNF43 ZNF683 ZNF765 ZNF160 TAF5L RNF141 ZNF140 ZSCAN21 ZNF596 GTF3C2 ID2 ZNF785 POU5F2 ZHX3 ZFP2 ZNF77 TBX22 HOXD1 SSBP3 GLIS1 ZNF616 ZNF557 CXXC4 ZNF738 ZNF678 ZNF726 ZBTB4 ZDHHC12 ZBTB7C EHF MZF1 ZFP37 PHF24 BPTF ZBTB3 MIER3 ZMYM1 VAX1 ZNF837 BAZ2B FOXK2 KLF8 PRDM15 ZC3H12B ZNF587 PHOX2A GLIPR2 ELF2 CCDC85B IKBKG TBX5 ZNF232 ZNF506 LHX9 BACH2 ZNF280B GLIS3 EGR1 ZFYVE28 PHOX2B MBD2 YY2 ZNF641 SOX18 TAF7 MDFI TFAP4 EDF1 ZNF599 MEIS1 ZNF134 FOXF1 AFF4 TAF12 GPBP1L1 CREBRF DMRTB1 ATN1 ZNF253 ZCCHC7 FOXD4L3 ZNF497 ZSCAN32 NFIC FOXE1 ZC3HAV1 ZNF626 MYCN ZNF707 CUX2 TAF6 SPDEF ZNF44 ZIC1 GATA4 BATF2 MYOG ZER1 ZNF492 ZNF148 HOXA10 HOXB9 ZSCAN23 ZNF337 GTF2IRD2B SOX17 MIER1 ZNF490 SSX4B BHLHA15 TAF4B ZNF439 PLAGL1 TRPS1 ZDHHC8 TAF1L ZNF281 ZNF132 ZBED2 CIZ1 ZNF532 ZFP69B TBR1 ZDHHC5 FOXO6 ZNF672 ALX3 ZFP90 ZNF404 FSBP MEF2D ZNF277 TFDP3 NANOS1 ZBTB6 ZNF239 TAF1C ZC3H8 ZNF708 ZNF16 FOXG1 RHOXF2 NFYB ZNF768 SMAD7 CREB3L1 SATB1 TSLIG1 TAF1B SBNO1 ZNF354C ZNHIT1 PRDM8 ZNF414 ZGLP1 ZNF615 ZNF575 PHF20 ZNF69 EGR2 ZNF668 ZNF236 ZNF257 OVOL1 ZNF34 EN2 TEAD1 HNF1B AKNAD1 HES2 MDFIC ZNF385A GABPA POU4F3 ZNF563 CBY3 YY1 ZNF697 CSRNP2 ZNF480 ZFP36L2 ZNF146 ISX KLF9 ZDHHC18 LHX8 ZNF264 SOX21 GTF2IRD1 ZNF772 OTX1 ZFHX3 ZNF585A KLF12 ZNF222 ZNF83 ZDHHC11B ZNF438 ID3 ZC3H11B ZNF528 MLF1 TAF6L FOXA2 ZBTB41 SSX5 ZC3H15 ZMYND8 TAF1A FOXD4 HOPX ZNF470 ZNF213 CREB3L2 ZNF853 ZBTB47 GTF3C1 BNC2 ZNF28 ZDBF2 ZNF561 TGIF2LY MTF1 SNAI3 ZNF12 ZNF71 POLR1H ZNF317 ZNF777 ZNF583 HOXB5 FOXJ3 POU2F1 ZNF667 TAF8 ZNF597 ZNF100 ZNF285 ZNF418 ZMAT1 SKOR1 ZFC3H1 SP9 MAFG CIC ZFR2 GSX1 DBX2 SLTM POU4F2 ZEB2 RFPL4B ZC4H2 RFX8 PHF11 ZSCAN22 ATMIN NKX3-2 ZFHX4 NKX6-2 ATF7 HOXD4 TCF20 ZC3H10 RERE TCF7L2 ZDHHC7 ZNF607 NANOGNB LRIF1 TAF15 HES3 ALX1 BHLHE40 ZNF629 ZHX2 IER2 ZNF682 ZNF839 KLF5 ZBTB33 IKZF3 ZNF527 SOX30 HOXB13 ZNF157 ZFP62 TGIF1 ZSCAN25 CAMTA1 TCFL5 ZBTB22 LEUTX HMX3 ZNF827 TCF12 LIMD1 HESX1 ZNF410 ZNF398 LHX2 LMO7 FIZ1 RCAN3 ZFYVE21 NKX2-2 ZNF25 ZNF518A PITX3 ZFPL1 NACC2 ZNF782 FOXF2 ZNF813 RFX3 SALL2 SMAD2 ZNF844 MEIOSIN CBFA2T2 TUT7 SEBOX HIVEP2 ZNF530 RAI1 DMRT3 POU3F4 RBAK ZSCAN5C ZBTB35 HMX1 TAF13 ZNF714 GTF2H5 ZNF577 ISL2 FOXP2 SPEN ZC3H12A ZNF763 TOX3 ZNF805 SOX5 FOXI3 PA2G4 ZNF250 RHOXF2B HAND2 ZNF107 GTF3C3 ZSCAN26 DMRTA1 FOS CREB3 ZNF737 TET1 ZNF691 RFX6 MBD3L2B TCF3 ADNP2 NAT14 VENTX GZF1 ETV1 TET2 HOXA6 PSIP1 ZNF283 PHF6 HOXC4 ZNF449 ZNF836 KLF13 HOXA11 ZBTB18 SRA1 ARX ZNF830 SP6 ZMYM3 ZNF217 MAFF ZKSCAN8 ZNF483 DACH1 TWIST1 ZNF138 FOXN3 FOXD2 ZNF554 RUNX3 ZNF66 GLIPR1 ZNF516 BAZ1B ZG16B DUXB GTF2F2 ZC3H13 SOX8 MAZ ZNF334 ZNF286A ZSCAN4 ASCL1 ISL1 HDX ZNF593 OTX2 ZNF705G NKX2-3 TSHZ3 GTF2H4 ZNF460 NKX3-1 ZBTB39 ZNF558 TBX18 HOXC8 IRX5 ZCCHC17 ZFP91 CUX1 POU6F1 SOX11 ZNF165 ZNF770 TAF2 ZNF623 HOXA7 SSX3 ZNF106 TTF1 ZNF706 ZRANB3 PHF12 ZNF766 FOXL2 DACH2 ZNF185 NPAS1 PRRX1 FOXA1 AHRR MEF2A ZNF850 ZNF609 BAZ1A TAL1 ZFP41 HINFP ZMYND15 BTF3L4 FUBP1 ZFAND3 OVOL3 IER5 ZFYVE16 CREB1 RTL3 HMGXB4 DRAP1 BCL7C ZSCAN2 MBD3L2 ZSWIM3 ZFAND1 MCRIP1 POU3F2 FOXP4 ZNF879 SNAI1 ZNF322 ZCCHC4 TOX4 ZNF628 KLF6 ZNF426 DPF3 KLF3 ZFYVE26 ZNF774 SP140 ZRSR2 MYT1 MXD4 FUBP3 ZBTB38 SIX1 JUN CEBPD ZC3H12D ZNF282 ZNFX1 ZNF365 GLIPR1L1 PHF23 TAF4 HEXIM2 GATAD2B ZNF479 BARHL1 ZNF326 PRDM2 DMRTC1B FEZF1 THAP2 CC2D1A HHEX ZSWIM2 HOXC10 ZNF488 HOXB6 EGR3 SKOR2 TCF15 ZDHHC19 ALX4 CNBP ZRANB2 TFDP2 VOPP1 ZCWPW1 IKZF4 OLIG1 EGR4 ST18 ZDHHC4 ZNF669 ZCCHC24 DPRX STOX1 ZCCHC18 TUB ZNF223 PHTF1 CREBBP OLIG3 ZSCAN9 ZNF679 NFIX IKBKB WIZ MSGN1 SPIB NOTO AFF1 HOXC11 FOXL1 ZNF225 ZNF136 ZC2HC1C THAP7 ZNF280C FEV SIM1 DNLZ MYCL ZNF485 ZNF3 ZNF446 ZFAND2B ZNF729 FOXJ2 ZNF197 SSX7 ZNF229 ZNF519 USF1 ZCCHC3 TLX1 LBX2 ZNF716 ZNF740 CUZD1 ZFX RIPPLY3 TRIM45 FOXP3 TBX15 ZNF621 GTF2A2 SIM2 HOXB4 ZBTB32 MYRF ZBTB26 ZNF681 ZNF619 HOXA5 SERTAD3 ZNF687 ZKSCAN7 ZFYVE1 ZNF329 SP110 ZBTB44 SRY NAB1 ZNF91 JUND ZBTB46 CAMTA2 HOXD8 BTF3 SBNO2 ZNF181 ZKSCAN2 ZNF117 ZNF221 SOX7 SALL3 SSX2B ZNF878 LMO3 ZNF639 GTF3C6 IKZF2 NANOGP8 BARX1 NOAZFP ZNF331 ELK1 CTBP1 NOBOX ZDHHC3 SSX4 TCF25 ZNF789 ZNF302 HMBOX1 ZNF335 ZNF90 MYNN ZNF208 DMBX1 BLZF1 HOXD13 ZBTB25 ZNF524 TBX19 ZNF613 FOXD1 ATF3 GPRASP3 THAP1 ZNF443 EBF4 TAF11 FOXQ1 SIN3B ATF7IP2 ZNF703 ZC2HC1A HOXD3 ZBTB9 NANOG ZNF318 THAP11 ZCRB1 ZSWIM1 ZNF396 GLI1 URI1 ZNF544 HEXIM1 ZMAT2 BCL7B PHF19 ZBTB14 ZDHHC14 ZSCAN30 ZNF280A ZNF133 ZFP64 SP4 ZNF230 DUXA IRX1 MBD4 ELF5 ZNRF4 ZNF311 ELK4 CRX GBX1 ZNF568 PRDM9 ZSCAN1 ZNF804A GCFC2 ZKSCAN3 NRL CREB3L3 TARDBP ZNF705B ZNF526 ZNF501 HOXB8 GLI2 TFCP2L1 CEBPE ZNHIT3 PRDM14 BCL7A DMRT1 GTF2I KLF1 EOMES MYC HOXC6 GFI1B DLX1 ZSCAN16 PHF21B MAFB ZNF831 GTF2H2C NFKB1 THAP8 UBTFL1 MAF ATF2 GLMP TFE3 ZMYM6 ZNHIT6 ZNF821 HBP1 TBP ZFP69 ZMAT3 TBX20 RFX5 BBX ZNF556 ZNF417 KLF18 MNX1 ZNF880 NFKBIE ZNF346 ZNF791 ZNF701 MIER2 TUT4 MBD3L4 MCRIP2 ZNF675 SKIL SKI ZMYM2 ZNF598 BACH1 ZNF341 PHF3 SPIC HMGXB3 SREBF1 MEIS2 ZNF579 PTF1A SP3 ZNF491 ZFPM2 ZNF705A ZNF736 RFX1 EWSR1 THAP12 ZNF397 ZNF584 RFXAP NPAS2 ATOH8 ZNF202 ZNF550 ZXDB ZCCHC9 MLLT11 THAP10 ZG16 SPI1 TAF9B TCF24 ONECUT2 ZDHHC20 SOX12 NAB2 ZC3H12C RFX2 POU6F2 CDPF1 ZNF254 JUNB ESX1 ZNF620 ZBTB2 ZNF587B TAF9 HOXA9 ZNF845 ZFYVE19 ZNF514 FOXO1 ZNF614 MLF2 LHX5 IRX4 ZNF711 ZNF648 MEIS3 HOXA13 ZFP36L1 HEY2 ZNF534 ZNF33A ZNF124 ZSCAN29 ZNF358 SSX2 ASXL1 ZNF429 HNF4G ZNF551 ZCCHC14 SATB2 ZC3HAV1L ZMIZ2 GATA5 GTF2F1 ZC3H6 ZFYVE9 ZNF484 TCF7L1 ZBTB1 ZBTB40 ZNF20 TAF1 ZIM3 NFYC SIX5 TAF1D ZBTB34 ZNF211 TBPL1 ETV5 SIX2 ZFP57 ZC3HC1 MAF1 ZNF624 ZFAND2A ZNF783 ZNF407 ZMYND11 DBX1 ZNF605 POU5F1 BATF HIC2 ZDHHC1 MBD1 ZNF226 ZNF512B NFE2L1 ZNF425 ZNF382 ZNF316 ZNF688 SIX4 KLF15 ZNF578 ZNF182 YBX3 ZNF823 ZNF502 CEBPG ZNF559 HOXA3 TBPL2 NKX1-1 FOXN4 ZC3H4 ZNF114 ABT1 ZNF655 ZNF267 FOXJ1 NKX2-5 SP5 TEAD3 BRWD1 MESP2 MYT1L POU1F1 ZFP28 ZNF273 ZNF888 ZNF48 ZNF547 ZNF717 HOXB2 UBTF UBP1 ZNF200 ZFP36 ZNF525 ZSCAN31 GCM2 ZNF543 NKX2-1 RAX ZNF653 ZBED4 ZNF674 TOX2 ZBTB12 ZDHHC24 IRX2 PRRX2 FHL5 FOXM1 SIX3 CDX1 BARX2 ZNF594 TFAP2D ZNF234 OSR2 ZNF304 ZNHIT2 TMF1 CREBL2 HEYL ZNF343 MBD3L5 PATZ1 ZNF22 ZRANB1 ZDHHC11 ZNF723 WT1 ZNF564 PRDM5 HOXD11 HIVEP1 FOXK1 ZNF233 MESP1 ZSWIM5 LCOR LRRFIP1 ZNF98 TAF5 MAMSTR FOXD3 ZNF432 ZBTB8A SIN3A TBX2 ZNF26 ZFHX2 ASCL3 ZNF548 BAZ2A ZNF692 ZBTB21 ZNF860 POU4F1 SOX1 NIF3L1 TBX21 ZNF471 ZNF24 ZNF324 VSX2 ZBTB37 ZNF608 ZNF276 AKAP4 NFIL3 LZTS1 NHLH1 GPBP1 ZNF761 ZNF57 TCF21 CHURC1 ZNF565 ICE1 SCX ZNF638 TGIF2 HOXB3 FLYWCH1 ZNF212 GTF2H3 ZNF175 FLYWCH2 MAFK ZNF540 MBD3 GTF3C4 BHLHE41 TP63 DLX5 ZNF569 ZNF799 ZMYM5 SPOCD1 ZNF469 ZNF700 ZCCHC8 ZNF792 ZNF45 ZC2HC1B ZNF555 TBX1 ZSCAN12 SRF ZNF347 YBX2 ZBTB17 YLPM1 MTPN ZNF385C DEAF1 BRPF3 ZNF169 ZNF451 ZNF503 ZBTB16 ATOH7 SERTAD1 ZBTB45 MYEF2 TPRX1 GABPB1 ZNF354B MXD3 TSC22D3 RCAN1 ZSCAN10 SP2 ZNF493 THAP5 SSBP4 THAP4 VAX2 MYRFL ZNF518B THAP6 SCRT2 LIN37 LBH ZNF775 ZBED1 ZNF746 REL ZNF513 RBPJL PRDM11 HAND1 ZMAT5 TRNP1 FOXD4L5 ZNF461 ZNF80 GFI1 TWIST2 ZNF442 N4BP2L2 BTAF1 ERG DRGX ZNF155 ZNF32 ETV6 ZMPSTE24 INSM1 NKX1-2 HES6 NFE2L2 POU3F1 ZNF713 ZSWIM8 ZSCAN20 SREBF2 FOXB1 ELF1 ZSCAN5B NFE2L3 ZNF121 ZNF586 ZNF214 SP8 ATF7IP EVX2 ZBTB7B ZSCAN18 DPF1 PBX1 ZNF718 ZNF385B AHR TBX3 ZNF205 PHF7 ETV4 SOX6 ZNF251 ATF1 ZNF843 TBX4 ZC3H7A ZNF486 ZNF705D TSC22D1 ZNF611 SOX10 GTF2A1 ZNF582 NFXL1 SMAD6 ZNF263 DMRTC1 EMX2 ZNF154 ZFR NFX1 FOXE3 ZNF571 BHLHA9 HOXC9 ZMAT4 GSX2 GSC ZNF764 TCF23 ZMIZ1 ZNF625 CASZ1 GRHL3 ZNF37A FIGLA ZNF444 PLAG1 CPHXL SSBP2 ZNF79 PHF14 ZNF468 NPAS4 AKNA RUNX2 ZNF646 DLX4 PHTF2 FOXN2 RHOXF1 RIPPLY1 NFRKB POU3F3 ZBTB49 MGA PITX1 NPAS3 MYF5 ZFP92 GATAD2A HES5 ZNF394 HOXB7 KLF4 SOX13 PRDM13 ZNF800 SP7 ZC3H7B HELZ PHF20L1 KLF16 FOXO4 ZBTB11 CREBZF TCF19 NKX2-4 TAF3 CREB5 ZNF549 FOXI1 PASD1 ZNF710 ZNF496 PBX3 ZNF696 ZKSCAN1 BHLHE23 ZFP82 TAF7L ZNF704 DUSP16 HLX SOX4 NKX2-8 PRDM6 ZNF507 MEOX2 ZNF589 USF3 ZNF846 FOXC2 ZNF142 GTF2H2 ZNF256 RFX7 ZFP42 ASCL5 SALL4 GTF2A1L CBFA2T3 NFKBIA QRICH1 HOXC13 ZNF552 IKZF5 EVX1 NACC1 NFKB2 ZNF510 OTP ETV3L FOXN1 WTIP HOMEZ ZNF92 MAX ETS2 ETS1 TFCP2 ZNF101 ZFAND6 PHF10 ZNF35 MNDA ZNF750 SOX2 TFEC ATF6B ZNF580 ZNF367 ZNF521 PITX2 ZBED8 ZNF76 PROX1 SHOX2 GTF2E1 ZNF345 TFEB HOXB1 HOXA1 ZNF19 TSC22D4 TRIM24 POU2F3 VEZF1 ZMYND19 ZNF174 INSM2 ZNF135 ZXDC LBX1 BRPF1 ZNF562 GLI3 TBX6 GON4L ARGFX ZBTB20 PRDM10 NIPBL ZNF574 HNF4A RELB ETV7 ZIC2 ZDHHC22 ZNF366 FOXO3 HES7 ZNF644 SIX6 ZNF33B DMRTC2 SSX1 CBY1 ZNF235 PROX2 OVOL2 HIC1 EBF2 SCAND3 ZBTB10 ZNF383 GLI4 LPXN ATF6 YBX1 ZNF419 ZDHHC23 ZNF445 ZNF14 ZNF576 ZDHHC6 ZNF454 TET3 EBF3 IRX3 GBX2 GTF2IRD2 NFYA ZNF207 ZNF747 ZNF292 ZNF724 ZNF385D ZNF275 ZNF74 ETV3 MBD3L1 TRIP4 EMX1 HELT DMRT2 DCANP1 ZNF177 FOXL2NB ZNF566 TCF7 ZDHHC21 SOX3 ZNF780B PRDM4 HOXC12 ZKSCAN4 ZNF219 MEF2C WWTR1 ZNF512 RBPJ ZNF333 ZNF384 ZNF517 ZNF487 ZFP3 ZBED3 ZC3H11A HOXD9 DLX2 ZNF280D STOX2 HIVEP3 ZNF572 ZNF721 ZBBX SHOX RLF PHF8 LHX1 LYL1 ZNF536 ZEB1 ZHX1 MEOX1 ZDHHC9 ZFAND5 THAP9 ZMYND10 ZNF287 ZNF195 MAFA ZIC3 POU5F1B ZIK1 ZNF862 MSX2 FERD3L ATOH1 CEBPZ ELK3 CARF TAF10 ZBED6 BZW1 ZNF511 GTF3C5 SP140L ZNF567 ZNF227 ZNF816 UTF1 RORA HES1 ZNF81 ZNF570 ZGPAT LHX6 ZNF350 TFDP1 ZCWPW2 ZFP30 DMRTA2 ZNF776 ID4 FOXD4L4 ZNF676 ZFAND4 ZNF730 GTF2B HOXD12 HES4 SALL1 RUNX1T1 ZNF431 ZNF727 KLF2 ZBTB48 ZNF670 MBD6 ZNF266 KLF10 ZDHHC2 MBD3L3 BNC1 TFAP2A SWT1 TEAD4 ZSWIM6 ZNF248 ZNF680 GJE1 ZBTB8B PLAGL2 MIXL1 ZNF814 CDX2 ZNF354A ZNF610 ZNF709 SMAD4 ZNF804B RBL1 GLIPR1L2 NFIB ZNF324B TFAP2C AFF3 TCF4 LHX4 LZTR1 ZNF17
